Gene lists read by software from the paper's tables and supplementary files (Rummagene). Names were converted to human gene symbols, whatever the organism studied; row order is not kept.

Genes (17): EGFR MMP9 MMP2 PTGS1 ALOX5 MMP13 IL1B TNF IL6 MMP1 ALOX15 EGF MMP8 MMP12 PTGS2 MMP3 VEGFA
Column: antioxidants-11-01743.nxml--Target
Caption: closeness and the strength of skin tissue expression of each protein are summarized in **Table 2**  Topological parameters of targets combined with skin tissue expression scoreTNFIL6VEGFAPTGS2IL1BMMP9EGFTGFβ1EGFRMMP2MMP1MMP3MMP13ALOX5PDGFRβMMP12MMP8PTGS1ALOX15

Paper: PMC9495458
